Source: Rummagene, which extracts columns of genes from supplementary tables. Genes are given as human symbols even where the study used another organism, and not in the table's order.

Genes (6): CD44, MMP9, EPHA2, TIMP1, ADAM17, ICAM1
Column: BMRI2016-8208904.nxml--Symbol
Caption: control was presented graphically on Figure Volcano (Figure 1) and in Tables 1 and **2**  Genes differentiating colorectal cancer in the high stage of the controlTIMP1ICAM1EPHA2MMP9ADAM17CD44

Paper: PMC4826671
